Paper: PMC7697901
Gene lists read by software from the paper's tables and supplementary files (Rummagene). Names were converted to human gene symbols, whatever the organism studied; row order is not kept.

Column: polymers-12-02707.nxml--Level_of_Theory; polymers-12-02707.nxml--Compounds
Caption: color to 493 nm (bluish-green color). The parameters of the diodes are collected in **Table 6**  Electroluminescent parameters of the organic diodes D1–D7D1D2D3D4D5D6D7
Genes (5): ATP5PF F2 F3 F5 F7
